Paper: PMC7246386
Source: Rummagene, which extracts columns of genes from supplementary tables. Genes are given as human symbols even where the study used another organism, and not in the table's order.

Column: JCLA-34-e23156.nxml--Markers
Caption: The gating strategy for each cell type is described in Table **1**  Fluorochrome‐conjugated antibodies used in this studyCD3CD4CD8γδ TCRCD19CD56CD45CD25FoxP3
Genes (5): CD4, PTPRC, CD8A, CD19, NCAM1
